Paper: PMC8704656
Source: Rummagene, which extracts columns of genes from supplementary tables. Genes are given as human symbols even where the study used another organism, and not in the table's order.

Column: ijms-22-13397.nxml--TLR
Caption: ligands for PRRs potentially useful in the treatment of hematopoietic diseases is provided in **Table 4**  Ligands for PRRs in the treatment of hematopoietic diseases. References in the textTLR2TLR4TLR9TLR3TLR4TLR7TLR8TLR9NLRP3RIG-IMDA5
Genes (6): TLR5, TLR2, TLR4, TLR9, TLR10, TLR3

Column: ijms-22-13397.nxml--NLR
Genes (22): NLRP6, NOD2, NLRP14, NLRP3, NLRC5, NLRC3, NAIP, NLRP1, NLRC4, NLRP4, NLRP8, NLRP9, NLRP13, NLRP11, CIITA, NLRP12, NLRP10, NLRP2, NLRP5, NLRX1, NLRP7, NOD1

Column: ijms-22-13397.nxml--PRR
Genes (9): IFIH1, TLR3, NLRP3, TLR7, TLR9, TLR4, RIGI, TLR8, TLR2
